Paper: PMC6324967
Gene lists read by software from the paper's tables and supplementary files (Rummagene). Names were converted to human gene symbols, whatever the organism studied; row order is not kept.

Column: v1.xml-Table_2-Marker; v1.xml-Table_3-Marker
Genes (10): AMACR AR FOLH1 HOXB13 KLK2 KLK4 MSMB NKX3-1 PSAP PSCA

Column: v1.xml-Table_3-Human_Gene
Genes (12): AMACR AR FOLH1 HOXB13 KLK2 KLK3 KLK4 MSMB NKX3-1 PSAP PSCA SLC45A3
